Gene lists read by software from the paper's tables and supplementary files (Rummagene). Names were converted to human gene symbols, whatever the organism studied; row order is not kept.

Genes (10): MUC5B EZH2 CHEK2 AXIN2 WRN LYST ERCC6 MSH2 DHCR7 ERCC5
Column: jgo-15-05-2316.nxml-Table_1-Gene

Paper: PMC11565109
